Paper: PMC1664705
Gene lists read by software from the paper's tables and supplementary files (Rummagene). Names were converted to human gene symbols, whatever the organism studied; row order is not kept.

Column: pcbi.0020145.st001.xls-Sheet1-Unnamed_1
Caption: S clusters, respectively (Figure 2B and 2C). Genes in each module are listed in **Table S1**  Gene List of Each Module(161 KB XLS)  Click here for additional data file
Genes (1242): PTPRC, KPNA2, SSPN, SNUPN, FXR1, PTCH1, NCOR1, MCM5, CD72, SET, COL4A1, CYBB, RPS6KA1, HDAC9, RAD9A, MEF2C, RND3, HIF1A, SFPQ, CTNNB1, NCOA2, RYR2, NR2C2, CD2AP, PEA15, TRADD, MAPRE1, COL4A5, PSMD5, ACTR3, C9, TNFSF8, ERCC2, RPLP0, CYP2C9, NFE2L2, CLNS1A, FCER1G, LYN, ADGRB2, FOXG1, EIF3A, DUSP2, IARS1, CCNB1, CASP3, SNW1, MDH2, AR, PSMB1, MBP, VPS26A, IL5RA, CHRNA4, SNTA1, GRIK1, SRP19, FSTL3, MDM2, ITGB2, APOE, SPEN, MLH1, OPHN1, GIT2, ACTR1A, EPB41L1, PSMC2, PPP6C, COPB2, PFKM, SNX4, PSEN2, KCNAB1, MYC, MVP, GOT2, PLCB2, TEC, STAT5A, C8A, RANGAP1, ARCN1, ITGA2, NFATC1, OGT, HSPA9, DNMT1, SLIT1, CDK8, EPB42, SMO, CNTNAP2, ZMYM3, CDC27, CEBPZ, MBL2, HIPK1, ARRB2, DHX9, IL1RN, MCL1, CCNC, LTK, TP53, PTPRF, CD47, CYP17A1, BCR, GET1, TERT, MAPK8, NUP153, UBR5, TERF1, VAMP2, RBM8A, STK39, TNFRSF25, BRCA2, DUSP4, CAMK4, DLK1, CCNT2, PLK1, XPC, GTF3C2, CLK1, CYBA, CRADD, ACTN2, CPB2, HSPE1, ITGAV, SENP6, YWHAZ, SGCB, AP1G1, DAXX, ARVCF, PSMC1, SEC23A, SIX1, CSNK2A1, ILF2, TBCE, ELN, BIN1, ATP6V1E1, LSM5, AHR, MNAT1, DFFB, GRB2, PEX14, GAB2, CS, PSMC4, USO1, ATRX, CR1, PPM1D, TRAK1, NID1, PSMB7, GPC4, TLE1, INHBB, PRL, KLF11, LAMA2, CALM2, ARFRP1, STX4, CUL3, ADRA1B, MVD, IL4R, SH3GL2, RGS12, DNASE1, HDAC4, MYOG, SOX10, NUP214, SPTAN1, OPTN, COPS2, HNRNPA2B1, EEF1A1, ANXA2, EMILIN1, PTPN13, TADA3, GLP1R, NCAN, ARF1, CDC40, MAPK1, STAM, NONO, GRIN2D, TBR1, ABI1, SCAF11, PRMT1, CTSG, CDKN1A, SUPT5H, U2AF2, KDR, DLG3, PSMA2, CCL27, RAD21, RAB6A, PRPSAP1, BCL2L2, ARHGAP29, ELOC, PARP1, CSNK1D, SNRPN, GYG2, DARS1, COL4A3, ARFIP2, MAP2K1, VASP, RPLP1, NFATC4, AGTR1, IL2RB, ORC1, ARHGAP1, EEF1D, CLIP1, AKT1, CNN1, PPBP, DLGAP2, U2AF1, EIF3F, CYTH1, CASK, CDC23, ITGB6, TSC1, GADD45A, ARL3, BCL10, STAT3, CD9, HLA-G, AP4M1, LAMB1, CAPNS1, VDAC1, CDK6, MAPK7, C1QB, POT1, TOP1, WT1, PEX7, RHOB, FH, EIF3B, LIN7A, HOXB13, CCT3, PTPN12, GABRA3, ACTR2, SOX9, PKNOX1, DDX1, GNAI2, CCN2, NCALD, PAX8, GC, TAF1C, CHM, PPIB, KIF23, AURKB, PRPF8, CD8A, SHANK2, KIF3B, JAK3, EEF1B2, GTF2H3, MEIS1, CRKL, PTK6, NCOA4, RBBP4, LLGL1, TYRO3, RPL5, FYN, ADAM17, GTF3C1, BRF1, CCL11, ITGB5, RAB4A, JAG2, SYNJ1, AKAP9, EIF3D, KRT18, COG2, PML, AKAP4, GRIN2A, CFH, AIMP2, KCNJ12, KCNA1, MED14, FBXL2, NR5A1, TGFB1I1, CFHR1, EXOSC8, F12, RNPS1, SQSTM1, PTPN1, ROCK1, HCLS1, STK11, BAG6, IGBP1, F11, UBQLN2, PTPRR, GGA2, PHYH, GNB1, TLR2, SGCA, FIBP, BAX, TF, PPP1R15A, CHAF1B, VTI1B, PDE6D, MAPK14, RBP1, MBD4, LTBP1, CDKN2D, GP1BA, ERCC3, S100A1, UBTF, CAMK1, NDN, NSF, CAPN3, BICD2, EZH2, GNAI3, NR1D1, PARP4, UBE2V2, MAD2L1, GLS, ITGA10, PRKCB, TSHR, KITLG, ALDOA, TRPC6, SMAD2, MALT1, ADAM12, FLT4, PPFIA2, TNPO1, XPOT, HLA-DPA1, CCT2, RAB11B, NXF1, SOS1, GPD1, BCL6, CSE1L, RBL2, APBA1, RAMP3, RAB3A, ELANE, RPA1, AP1S2, DRD2, LCK, KALRN, SLC4A1, RXRA, SCARB2, UBE2M, BAIAP2, HSF1, GOLGA4, CCND1, BCL2L1, JUND, PLTP, TCF20, ARL1, SOCS1, CCT7, CCNE1, SGK1, FLNB, ZRSR2, SP3, SLPI, SAP18, FOXO4, PIGA, CSF2RB, ZMYM2, PDGFRB, RALGDS, PIGH, IFT54, CD1A, RABGGTB, PSMA1, PPM1B, NEDD4, AP3S1, LAMA5, UNG, SMARCA4, ACTL6A, TCF4, IRS4, RGS4, RHEB, ATR, TNFRSF8, STX12, LAMP1, CDX2, SRPRA, CASP2, CDC37, EID1, CDKN1C, WTAP, GRIK2, PPP1R8, IRF8, IPO7, ORC5, PTP4A2, SIT1, SEC22B, HLA-DMA, NRP2, STX5, AP2M1, HSPD1, ANXA4, KLF1, EIF3E, MAP3K5, HOXD9, MORF4L2, STAU1, HDAC2, MFAP5, TEP1, PSMB2, GFAP, RGS14, CDC5L, EPRS1, NEDD4L, MAP2K2, CUX1, MEP1B, MID1, PRPS1, ELAVL4, CTTN, STAMBP, NOTCH3, LIPC, DMTN, NFE2L1, TSC2, SP1, PTPRD, ARIH1, DEDD, STIP1, PIK3C2B, AKAP10, RPL29, CDC42, ANK1, SRSF1, EIF1AX, YWHAE, UBE2G2, EIF2B4, SMNDC1, MAP3K10, TMPO, SSR2, COL9A1, RALBP1, KTN1, CUL2, GRP, CAV3, JAK1, AP1B1, SMAD1, CAMK2G, LTBR, DLG1, G3BP1, RARS1, ELK1, NR4A1, KNG1, MAPK6, SERPINI1, UTRN, VCAN, NMI, COL7A1, GNAS, HNRNPD, BDKRB2, SS18L1, CDC42EP2, MAG, LIG1, HAP1, HOXA1, LCP2, AP3S2, MASP2, PRKAR1A, NCF2, CHEK2, GABRB2, DMC1, IRS1, GABARAP, SYNE1, APOB, HMGB2, GTF2E2, PLIN3, BAD, ARNT, VCL, YWHAQ, CDK16, DCT, ACVRL1, TM9SF2, HNF1A, RAD23B, KDM6A, PSMB4, RAB9A, ETF1, DHH, COL9A3, DOCK9, GEMIN4, TSC22D3, BAK1, HNRNPR, PC, BIRC3, COPB1, EIF6, USP33, CYTH2, RGS7, IL5, TRIM28, PPARD, PTPN7, PIM1, ELOA, CYP19A1, APBB3, LRRC41, COPS5, CTSL, RBL1, TIAM1, C1R, DSG2, GNA13, PA2G4, TREX1, SRF, DLG4, AMPH, CDYL, PSMB6, PSMA6, NUP62, GYPC, PDIA3, BLK, MSTN, HTRA2, KIF3C, RCOR1, EGF, LRP1, NUCB1, CREBBP, CITED1, RXRG, EPAS1, BAG1, CAMKK2, ESR1, PLN, ILF3, RNF139, CDK19, SCN1B, CD27, NBL1, MAP4K4, CDKN2A, LNPEP, EPHB3, AP4S1, ITPR3, WAS, MECP2, MAPK10, CUBN, ATP6V1B1, TSPAN4, RTN4, UCHL1, LGALS3BP, HTR1D, GYG1, PDE6B, RNF4, CSNK1A1, GLRX, MED13, CD59, MBD2, MDM4, LMO4, NEDD8, GNA15, PRLR, GRM7, IL1RAP, CCR3, CDK3, IGF1R, RABGGTA, IKBKG, TYR, FANCA, TNIP1, GRN, RAF1, FMR1, PDCD6, ACACA, PDE6A, FOXO3, GTF2F2, E2F5, RBM39, STAT1, FGF2, CPNE1, EZR, CD247, RAMP2, MSH2, TGFBI, DAPK1, RACK1, GTF3A, ATXN7, PGM1, CCND2, RAB11A, COL18A1, CBX1, CDC6, KDELR1, FANCG, PLA2G5, TFE3, NCBP1, TAB2, PIK3R1, CAMLG, FKBP1A, PRKCQ, TRAF1, ARF5, GRAP, PAK3, SLC4A8, DSC3, SF3A1, SKP1, FASLG, FURIN, SH2B3, DAAM1, AMFR, TAP2, PAIP1, POLA1, PIK3R2, ORC3, CST7, PITPNM1, CSTF2, SYT1, RIT1, CXCL12, TAF1A, HSPA5, TOB1, HCRTR1, CCT6A, MDK, PRKCE, RGPD8, CDK5, GRIA1, F13A1, SCNN1A, VAV1, THOC1, GPN1, TRIP10, TFRC, EIF2B1, MAML1, GSPT1, EIF2B2, KCNAB2, GCG, CHRNB4, FGR, CYFIP1, TRIM23, SMPDL3A, POLR2A, GAS6, JMJD1C, MED1, UBE2D3, BIRC2, SHB, KHDRBS1, BRCA1, HNRNPK, FAS, ADAR, STXBP1, FN1, CAV2, KCNJ6, SMARCC1, PER1, TOM1L1, CCNA2, RALA, SPTBN1, SLN, PSMD7, RANBP3, GTF2E1, LCT, SNCA, RPA2, SMC3, CTDP1, HK3, TBP, NME1, GTF2A2, FLNC, BCAS2, SOS2, STX8, PTPRE, MAP2K3, PCNT, CD55, PGF, KAT2B, NUP98, ID2, PRPF4, YES1, UBE2I, MMP14, CDH15, MATR3, TNFRSF10C, CDC16, FCN1, NTRK2, CRIP2, GSK3B, MAPK9, KPNB1, IGFALS, HDAC1, TNFAIP3, SMAD7, NEU1, CRY1, CDKN1B, BAP1, RALB, FGFR1, MBTPS1, CALR, TGFBRAP1, DAB2, POLD1, NUCB2, ORC2, NCK1, SKP2, MSX2, KHDRBS3, AKAP6, RPS25, CHRNA7, VAMP7, PRKCA, CUL4B, SEC24B, MED12, ZNF8, TCF3, LSM1, COG5, SEC14L2, ARHGDIA, HIPK3, TANK, ITGA4, STX7, RLF, HMGB1, IGFBP5, DHX38, SATB1, RPS6KA3, ING1, WASF2, SMAD4, COPA, CA2, PRKCI, MXD1, RAC1, ATP2B2, NPY2R, RASA1, ERP29, PLD2, MSH6, SAFB, BRD8, CANX, ESR2, COPS3, SNX13, SLC4A3, TCEA1, SMARCA5, RAD17, GPC1, TIAL1, TNFSF12, CBFA2T3, XPO1, CHAF1A, TAPBP, TLN1, E2F3, MMP9, PRKDC, PTBP1, AKAP3, CREB1, LRP2, BTRC, STRAP, NDC80, STX6, EIF3J, RB1, BLMH, PPFIA3, DAG1, TAP1, PTPRB, PCNA, GNPAT, MS4A1, ITGAM, MDH1, NPHS1, RAN, MAPK3, HCK, DOC2B, GRIA3, BID, SMAD6, SAFB2, WWTR1, NR2F1, RHOA, EPOR, VAMP8, IRF5, ASAP2, TIA1, GABRG3, TRIP11, TMSB4X, TRAK2, EIF3H, NR2C1, SIM2, SEMA4D, SMC1A, RDX, DOCK1, MAPK8IP1, RFC1, BLM, IPO5, KIFAP3, PPP2CB, TRAF3, CSTF1, CSTF3, GDI2, APOH, SORL1, USP10, INSR, ETS2, FLNA, TGFBR1, GIPC1, PLAG1, RHAG, MEF2D, STAT6, HLA-DPB1, IDH3G, ERCC6, ARF3, EFNB3, GATA2, GLB1, PDGFB, PRKAR2A, RABAC1, CYFIP2, HGS, BNIP3, CCL13, CDC34, YWHAB, MAGOH, TRPC4AP, TBCC, TTN, GRIA2, EIF3I, ABL1, SNAP25, PRKG1, ACTG1, KCNJ4, FOSL1, TNFRSF11A, PSMA3, FGFR2, FOXO1, BGN, MYH10, EPS15, HLA-DMB, CDC25C, HCRT, NFKBIA, CD5, MAP3K7, NUP133, EWSR1, PAM, CAPN1, CD4, FBN2, YBX1, NR1D2, ITGB7, XRCC5, GTF2B, HNRNPU, RPS6KA2, CSNK2A2, GTF2H1, GNA11, UBE2D2, UBE2L3, DEK, THRA, AKAP11, MTOR, C1D, PLAT, EED, CASP8, SLIT2, TSNAX, LEF1, MAP3K14, CIRBP, BARD1, ETS1, APLP2, MAP4K5, IDH3A, GTF2H4, EIF2S1, UBE3A, JUNB, MNT, TNKS, FGF5, CDH11, UBE2N, PZP, PALM2AKAP2, NOL3, SETDB1, GSN, SNX2, HTR3A, IRF3, RAB27A, MUSK, TOMM20, PAX3, SNRNP70, CTCF, PSMD2, ARHGEF7, RXRB, IL2RG, CHUK, EIF5B, APEX1, RFC3, RAD51D, PECAM1, DLG2, COL4A2, TUB, ANK3, PIN1, NPHP1, EYA1, KRAS, HSPA4, FDPS, CSNK1E, MCM2, CIITA, USP7, RANBP1, NKX2-1, WASF1, GRPR, STX1A, CSPG4, AVPR1A, BUB3, BCL2, BCAP31, SSRP1, LY96, GAP43, GTF2I, RAD1, HDLBP, RNF14, PTK2B, TP53BP1, MED21, ZAP70, REST, ZMYND11, PRKRA, SRP54, SYK, SYNCRIP, PPP5C, ARFIP1, AGPS, LRPAP1, NHERF1, FGFR3, ACTN4, PIAS3, MAX, ACVR1, RPL6, RUNX2, RAD51, EIF2B5, DAP3, EPB41L3, SLC9A3, SNRNP200, TRRAP, TRAF6, GRAP2, SMARCC2, HSF2, TFDP1, RPA3, DSC1, SUMO1, CDC42EP3, MAP2K4, TOP2A, C1S, AGT, KCNK3, ATF6B, CITED2, PLA2G4A, GAS1, B2M, RAD23A, TRIM37, CENPC, GADD45B, RAB5A, RGS2, DYNLT3, PAFAH1B1, CREG1, ZBTB17, POU5F1, TNFSF10, CAND1, PSMA7, KIT, PDX1, PKD1, PSMC3, CXCR4, ADAM9, TOPBP1, POU4F1, AKAP8, MATN2, DUSP1, PAK4, CSK, HOXD10, ASGR1, HDAC3, ITGB1, CDC20, PKP3, PRDM2, SELP, POR, CLINT1, IL1B, PIK3CG, MCM7, SMAD3, HOMER1, SNTB2, TOP2B, CCND3, VCAM1, ITGA6, JAK2, TIMELESS, SEMA3F, PTMA, GZMB, KAT5, TSG101, DOK2, GTF2A1, RAD51C, PSMC5, RGS19, SRSF11, HUS1, SNX1, LMO2, DLGAP1, SCNN1B, RUNX1T1, CDK2, THRB, PFN2
